Paper: PMC4863243
Gene lists read by software from the paper's tables and supplementary files (Rummagene). Names were converted to human gene symbols, whatever the organism studied; row order is not kept.

Column: v1.xml-Table_1-reportedgene
Genes (34): ABO, ANKS1A, APOB, ATP2B1, BCAS3, CXCL12, EDNRA, FLT1, GUCY1A1, HDAC9, HHIPL1, IL6R, JCAD, KCNK5, KSR2, LDLR, LIPA, LPL, MIA3, MRAS, NOS3, PCSK9, PDGFD, PHACTR1, PLG, PLPP3, SH2B3, SMAD3, SORT1, SWAP70, TCF21, TRIB1, WDR12, ZC3HC1

Column: v1.xml-Table_1-location
Genes (38): ABCG8, ABO, ADTRP, ANKS1A, ATP2B1, BCAP29, BCAS3, CELSR2, CNNM2, FLT1, FURIN, GUCY1A1, HDAC9, HHIPL1, IL6R, JCAD, KCNK5, KSR2, LIPA, LPL, MORF4L1, MRAS, NOA1, NOS3, PHACTR1, PLG, PLPP3, SH2B3, SLC22A3, SMAD3, SMARCA4, SMG6, SWAP70, TAF1A, UBE2Z, WDR12, ZC3HC1, ZPR1
